Paper: PMC7052373 (part 4 of 6)
Gene lists read by software from the paper's tables and supplementary files (Rummagene). Names were converted to human gene symbols, whatever the organism studied; row order is not kept.

Column: Table_8.xlsx-RI-Unnamed_2
Caption: As shown in Figure 5A , 6310 AS events (2,524 upregulated and 3,786 downregulated; **Supplementary Table 8**)  Click here for additional data file
Genes (2204): ZWINT, PA2G4, APBA3, HMG20B, RREB1, NPEPPS, TPM2, MPZ, ALDH3A1, RAB26, PXDN, PRPF40B, DGAT1, CEP170, ECSIT, EML2, HAGHL, MVD, SELENOS, NUBP2, ANKHD1-EIF4EBP3, HIP1R, PILRB, TLE2, SREBF1, HOOK2, IRF9, ROMO1, TBC1D25, DCTN2, HERPUD2, SPHK1, TRMT1, PIN1, OAZ1, USP39, SLU7, PLEKHG5, ACE, RAN, RPL4, SRA1, RBM8A, PBXIP1, HSF4, RPS18, RHBDF1, STARD3NL, FBXW10B, GTF2H2C, NPHP1, ITGAX, BCAM, GCA, CD82, HSD17B4, LMF2, ARHGAP27, RPL14, NIT1, CYP2D7, GBP1, PGGHG, CLU, EHMT1, DEF8, GGA2, TGFBI, KMT5C, TCEAL4, CDK18, PCYT2, MBP, ZFPL1, CLUH, LPCAT3, GAPDH, SLC38A7, RABGGTA, PSMD4, CCAR2, METTL2B, ITGA3, RABL6, GTF2H4, MED8, WDR11, ZNF76, PCNX2, IKBKB, MCM10, ALPK1, KLHL35, ACAD11, HMGA1, HERC5, PLXNB3, ABCD4, TRPT1, ACP6, MAP2K7, GUK1, PTPRS, PPP2R2A, PPT1, RNF40, BRD9, DFFB, CNOT3, INTS3, FBXW10, MEGF6, SLC20A1, ATF3, WBP1, UAP1L1, NAPA, EIF2B4, CDK5RAP3, ADAMTS1, HTT, UHMK1, SIRT7, MICALL2, CIZ1, SLC39A10, ARFGAP1, ICOSLG, TBL3, SNX17, SH2D3A, PTMA, FAM133B, MINK1, AQP3, ZDHHC23, RTTN, MRRF, CWC15, INTS15, TUBGCP4, UCKL1, PSMD13, PRX, CYBA, COMMD3, FAH, COMTD1, NLRC5, PSMB4, PSMD12, ALAD, CCDC57, CERS4, CEP131, RELT, RBM45, METTL25B, SGK1, SETDB1, FTSJ3, LOC102724594, TSEN34, MYO18A, OBSL1, BHLHE40, HMBS, IL12A, TNRC6A, DDX41, RNF213, HSH2D, FZD6, DEDD, NSMAF, VPS13D, BCKDK, KLHDC4, POLG, ANKLE1, ZSWIM7, B9D1, TROAP, CLPP, STARD9, FBXW5, NECAB3, EEF2KMT, ECHDC2, EGLN2, DRC3, EIF5A, KRI1, MX1, PNPLA6, TMC8, PKN1, ALKBH6, ANO9, FCSK, PPIL2, DYNC1H1, DHRS13, ENDOV, CCDC159, HEMK2, PRIM1, CAMKK1, MAF1, ITSN1, PPP2R2B, ASTN2, REX1BD, SLC7A6, CFAP119, DHX37, AMBRA1, LRCH4, PIGA, H3-3B, YDJC, CCDC183, QSER1, TMEM234, CMYA5, SYNE4, HDAC6, NAA25, TNS1, NELL2, HELLS, ORMDL1, DCAF13, JMJD8, DALRD3, ILKAP, ARFGEF1, HEXD, SF3A2, F12, IMPDH2, COG2, WDR90, ATP6V0B, C8G, EIF2B5, ANKRD28, MYRF, CELSR2, TIMELESS, BCL2L11, AACS, EPN2, ABCA2, PTTG1, TMEM208, SIRT6, QTRT1, NEURL4, RAP1GAP, ULK3, PITRM1, FUS, USP16, USP14, MFSD2A, ZC3H11A, FKBP1A, HMGN2, DLG1, EXOSC8, MAP3K6, NCKAP5L, PXN, SLC5A6, PSMC4, VPS26C, TTLL3, CCDC88B, JUP, GABARAPL1, ZBED11, GOSR2, TIMCC, CNBP, ACTG1, RUFY1, UPF1, C1orf35, NCKIPSD, TBC1D3F, ZNF276, MTF2, SLC47A1, BRF1, TINAGL1, SETD6, DSN1, PRPF39, ETHE1, C1D, BCLAF1, KANSL2, DNMT1, LYPD3, ATG13, MRNIP, BRMS1, NUDT5, ACBD4, LAMP1, STK40, SNRNP25, PYCR1, TBK1, DNAJB12, MARCHF6, ZC3H14, CPNE1, SMARCE1, TUBB6, HPS4, NDUFAF7, HLA-DMA, AFTPH, MTUS1, GALE, MOK, FSCN2, ZNF226, PGAP2, CHMP2A, WAC, DUS3L, ADGRE5, TSPYL2, GALT, BDH2, ABCC10, HAUS5, TRMU, PFAS, OVGP1, MAGED2, ECM1, GLG1, RAB24, ABHD17A, PISD, MCF2L2, PDLIM4, LMBR1L, IFT172, SLX4, BIRC2, MAPK10, PCCB, TPT1, PRRC2A, HEXA, TBC1D10A, PRR5, MAPK12, DCXR, MICAL1, NONO, CKB, RPSA, MED23, IFT22, RNF167, EIF6, RPL7A, MMS22L, CYB5A, RPS7, AP5Z1, PLXNB2, PLCB2, ALDH3B1, PPM1F, DECR2, RBM39, TMEM132A, OXSM, RPS6KB2, CYP27B1, ALDH3A2, VEPH1, FAM234B, PPIA, LEMD3, IMP4, PEX1, CCDC157, ZNF248, ZSWIM8, SOD2, CDK10, CCDC78, NUP62, G6PC3, ILF2, TMEM120A, PIP4P1, CASC3, BIRC5, SELENOP, NAGA, ITPRID2, RPS2, DMAC2, VPS16, NDUFS3, PRODH, PRR14, NCLN, PSMB10, TAMM41, GBA2, ABHD16A, NAGPA, GON4L, TMC6, GGA3, CD276, CDK2, ESYT3, ELOVL1, KAZN, RPAIN, KAT8, PNPLA2, ADD1, MYL6, ZNF419, ANKRD13B, UBR1, DENND2B, IQCK, ARHGEF40, TMEM79, UBE2Q1, LARP1B, RIPOR1, AKNA, MFSD8, REXO2, CARD9, TMEM222, DDX56, EME2, TTC19, SEC14L2, MCM9, SCARB1, CCDC9B, ZSCAN25, SLC39A9, HGS, ZNF34, P3H1, LIN37, GTF2H2, PPP1R12C, UBA52, ADGRE2, HSPG2, HMGN1, NR1H3, ASTE1, TIAL1, MAP7D1, ENOSF1, CAPRIN2, CNNM3, ARHGAP45, GTF2F1, ERCC2, TASOR2, PCIF1, SYTL1, DDX47, ABHD11, CACNB3, SUPT6H, CDK16, FGD3, MRPL28, NFKBIZ, URM1, CTPS1, FNBP1L, DPH7, RFNG, PPP2R3B, FAM219B, CCER2, HDLBP, FYCO1, HYOU1, ADCK5, AVIL, MCAM, SPTAN1, L3MBTL2, STAT2, PFKM, RPP21, STAT5B, NDEL1, ARSA, MUS81, GNL3, ARHGAP23, ZNF317, ZMIZ2, HTRA2, ANKZF1, SLC2A4RG, DNAJA3, WDR83, KRT80, SDC3, DKC1, SYVN1, METTL4, CCNK, YPEL4, MRPL2, ADAMTS10, CDC40, MAT2A, AHCY, ATXN2L, FANCI, PSMB8, HECTD3, TRPM4, CSAG1, DENND5A, S100A13, TSPAN4, ZSCAN31, STK16, CRTC2, LMNA, LARP4B, POLR2G, MTMR11, ECI2, LAT, TMEM259, MATR3, RPS16, COL9A3, ITSN2, SLAIN2, CCDC90B, PINK1, SRSF4, LRP1, TSPAN17, BCKDHA, FDXR, SLC44A2, COMMD7, SRRM1, PML, VPS28, AUP1, GNB2, GORASP1, PNISR, EIF1, DCAF7, FARSA, CFH, COL1A1, CRIP2, ILK, ATP7B, TMEM116, UBA5, PNKP, MTG1, TSNAXIP1, TATDN1, TMEM80, SLC2A3, TAF9B, CEP192, GSAP, ATG4D, RHPN1, CCDC17, RBMX, USP42, RPS27A, HNRNPH3, MECR, PCSK4, CERS2, AKR1C1, GCH1, KAT6B, RCCD1, YJU2B, DDX39B, CD79A, COASY, TNS3, GOLGA2, BCS1L, EIF4A2, FANK1, EIF4G2, TTC5, SLC75A1, CSRP1, HNRNPA1, ADM, GRN, CCDC14, MED13L, TRMT13, RRAS, C1orf159, PIEZO1, LMLN, BRD2, WDR81, SLC25A37, CALCOCO1, TCF3, GAS2L1, IFT88, EED, PITPNM1, XPOT, NCAPH2, LDLRAP1, EIF3M, TARDBP, CSNK1G2, ITGA7, RAD52, NECAP1, SYTL3, BCO2, FBXO7, ZNF12, DBN1, PRKCSH, DZIP3, CANT1, MED15, CCNG1, PIGQ, RNF126, GSTZ1, AAAS, DHX8, TSPAN32, WRAP53, ZNF383, DHRS2, BAP1, NOC3L, CHRD, USP20, BLTP2, E4F1, FBXO8, NR2C2AP, PMEL, DVL3, CDK11A, MCOLN1, POMGNT1, NF2, TTC3, TUBGCP6, KLF4, RBCK1, SNRPA1, ZSWIM9, THOC1, PER3, UFD1, KRT5, SUN2, AGER, IDH3A, B2M, VWA7, CHD6, DUSP28, ZDHHC13, CEP95, SZT2, PQBP1, FLOT1, MLXIP, ATP1A3, WDR19, NELFE, SLC35A5, HDAC7, ALKBH2, SETD4, ERCC3, SIPA1L1, MYD88, PER1, WDR12, HLA-F, ZFC3H1, DCAF15, UBE2T, DYNLL1, MICU2, TDG, MMAB, CDK20, THOC6, IRF3, SLC41A3, SF1, CC2D1B, CFAP69, SRP14, ZNF160, IFI16, HEMK1, CXCL3, SCHIP1, FXR1, TAF15, CALB1, KLK5, IFRD2, RALGAPA1, CLEC16A, ALG10, MTA2, ATAT1, MACF1, DGKA, ILF3, PHB2, VPS37A, SREK1, CLCN7, PPP2R1B, JTB, PLOD3, RASSF4, CAPG, SEMA4B, TRMT112, TNFRSF25, POMT1, NUDT22, CORO1A, HAUS7, ATG16L1, NDUFV1, CKAP2L, SCARB2, NSMF, SSR2, RPL3, GBP3, TIMM17B, ZNF266, COQ10A, ZMYM5, ACAD8, SRSF1, POLD1, RHOC, RPL10A, PIH1D1, SAMD4A, ARL16, WDR70, ZG16B, GOLGA8B, TFAP2A, UBQLN1, SMARCC2, DNAJC2, CDCA2, NUP160, GAK, EME1, DHX38, GSDMD, KDM5C, RACK1, CYP1A1, XRCC1, RALGDS, CDC42SE1, ANK3, PHIP, RPS28, OTUD5, RPL10, MAP3K12, RPL37A, POLM, MSRB1, IL17RC, NBPF9, DCLRE1B, AQR, RECQL, ITGA5, ANKRD54, MIB2, FIBP, KCNAB3, AKT2, ZDHHC5, FN1, LRTOMT, PLSCR1, ANO7, POLRMT, MFSD12, BTN3A3, SPACA6, METTL23, RPRD1A, GATD1, ZNF593, EXOSC9, ABCF3, DENND6B, SULF2, SMTN, METTL17, EIF3G, MCM7, CASP1, SKIC2, COG4, ESPN, ATF4, GDI2, FADS3, SEMA3B, METTL3, SEC24C, LIMD2, FARP2, TRA2A, POT1, CCS, PRICKLE3, NGLY1, GTPBP4, ADGRB2, SUN1, PHF1, MCM3AP, NICN1, RSRC2, HDAC10, CHID1, IL1B, CD274, PORCN, EXOC7, RAB43, DOCK6, AKT1, MTO1, RNF44, PREX1, MLXIPL, ARL8A, UBXN1, SPSB3, DDX23, OSBPL7, SLC35H1, B4GALNT4, MLF2, ZNF264, GPATCH4, XPNPEP1, GNG5, LARGE2, NUP88, TMEM147, SAFB, ATP13A2, TNFRSF14, NOSIP, PTK7, CYP3A5, GSTK1, GCDH, HSF1, PRRG2, TPM3, TNNT2, CHKB, ABHD14A-ACY1, VDAC2, JMJD7-PLA2G4B, ITGA2B, ASCC2, C6orf136, PAF1, WDTC1, PLCD1, KLHL21, OGG1, FBRSL1, RPS27L, PLCD4, ERBB3, IDH3B, ZNF3, RPS3, POFUT2, RUSC1, MAPK8IP3, EIF5, CRACR2B, ARHGEF16, ARHGAP21, ZNF598, GMIP, STXBP2, CYTH2, PDZD11, SLC12A4, TIMM21, SYMPK, ZNF7, TMEM129, UBXN11, RNF215, CLCN4, ZNF232, CASKIN2, DVL1, POMT2, PMM1, YIPF3, EWSR1, LRRC57, SCYL1, SAP30BP, DPM2, TMEM175, ZKSCAN1, PTPRF, TSLIG2, C9orf72, MAN2A2, FBXO27, NSMCE1, PLEKHN1, PPP1CA, CAPN12, B4GALNT1, TRIM27, RLIG1, CCDC150, CRELD1, MAN2B1, KLF6, DNAJC11, ARHGAP26, DHRS1, ZNF692, AP1G1, THBS1, CCDC28B, TSEN2, PICK1, APOL3, UBE2V1, GNPTG, SUPT7L, CUTA, RFC5, YBX3, HADH, NME3, IFT43, TRIM28, KMT2D, VPS51, LFNG, UNC45A, CCNL2, MYL6B, PELP1, MFF, KRIT1, MTA1, RAB34, CAD, NECAP2, RUNDC3A, FXYD5, AXIN1, TAF1D, PLEKHJ1, TRAPPC2L, EPB41L2, SPIN3, OSGEP, PSMC1, HID1, ARRDC1, HRAS, WWP2, SLC2A6, PGAP3, ST3GAL1, PNP, SNRNP48, PKD2, TMX2, WDR74, MOB2, TINF2, ARAP1, TTC12, ITGB4, BICD2, GPC1, TMEM94, FAM50A, TOP3B, CCNDBP1, MRPL49, ATRX, NPEPL1, PROSER3, EFNA1, FLNB, SH3TC2, TRAF4, TSEN54, DPF1, PAN2, MFN1, HACL2, ARHGAP35, RPL31, EGFL8, PTPN21, BTBD19, RPL12, SETMAR, NABP2, LRRC41, RPS15A, CCDC125, OGT, NELFCD, RPL17, POGLUT2, MRPL20, EPS8L2, CFAP20, NR2C2, SAMD9L, DNHD1, ITGB1BP1, MLST8, ZNF789, ARHGAP4, SRSF5, MRPL55, SEC31B, TAF6, PLPBP, ERICH1, DDX52, SMOX, NR1H2, TMEM138, PHKG2, TRAPPC6B, CENPV, ABCB8, HK1, ZBTB21, PTPN6, CD55, TGFB1I1, TNFAIP2, HARS2, TPP1, CWC25, DLG3, BABAM1, TLCD3A, UNC13D, SF3B1, BSDC1, BECN1, CNTROB, LGALS9, PSME1, TRNAU1AP, SPATA7, PARP9, PRR11, MTCH1, SLC35B1, NUMA1, ARHGEF39, OST4, NDUFA10, PRKAG1, TMEM150A, PLXNB1, BDNF, USP5, USP15, OS9, TCF4, COPS3, CFB, ELP5, PPFIBP2, NDRG4, KCNN4, NAA10, HSPA9, CEP350, CSH2, ID1, ATP5F1D, PIDD1, SPRYD3, PHF7, GPS1, SCN1B, GTPBP2, IFT122, PSMA4, SSH3, GSTP1, KDM2B, IFT80, FSTL3, ING4, MAEA, MIF4GD, COQ8B, PSMD10, FASTKD4, LMNTD2, TKT, SLC25A11, CHCHD5, ACD, NFKBIA, BMAL1, SELENOM, CHTF18, CFAP298, SCRIB, RMND5B, UBXN4, DCUN1D4, TKFC, EPS8L1, GPD2, ADCY6, SMPD4, RAB4B, THAP7, CDC45, TRPV1, PTCH1, DDX19A, GRSF1, AZIN2, SHISA5, TPR, MED12, DNAJC4, TTC31, DPP3, CLK3, AKR1C2, ZNF438, SNX16, NCK1, FXYD3, PCK2, IBTK, IRF7, ACTB, PDCD6, MRPL23, NPAS2, VARS1, GRB7, ANKRD11, TLN2, HSPH1, FAM241B, NDRG2, UROD, ANKRD36B, NARF, AKAP8L, ELMOD3, ACTR10, EIF4G1, NSD1, PPME1, RSKR, NOP16, TMUB2, LTK, ZC3H18, NT5C, MAST2, MANBA, ZNF10, RPL8, TMEM161A, DCAF11, MKRN1, BTF3, MST1, HNRNPLL, THADA, TM7SF2, SNRPE, TJAP1, NAT9, IFI30, PTPRM, SHMT2, CNPPD1, DPAGT1, NUP35, CENATAC, PSMD2, HDGF, IFT140, CPSF1, CSK, ZFYVE26, DDX51, SERAC1, RC3H2, LSS, PCBP2, SSRP1, MSL1, USF2, ZNF280B, HSD11B1L, MED17, COMMD4, NPIPB4, DERL2, RRP8, LZTFL1, TCAIM, SUGP2, SART1, NAPRT, ZBTB17, CARS1, NAGK, STX16, NADSYN1, BTN3A1, MAPK15, TXNRD2, ASAH1, MPDU1, TMEM218, SDK1, TOPBP1, SHPRH, CDIPT, YWHAB, PRMT5, BUD23, SELENBP1, CEP164, SCLY, RPL23, GSDMB, UBE2D3, RPLP1, FAM86B1, CARD8, EFEMP1, LGALS9C, GTF3C1, MED25, ARHGEF18, RPS15, MAP3K1, PNPO, TPCN1, DDX39A, TMEM52, WRAP73, RHBDF2, NCAPD2, SLC25A1, KIF22, ZFYVE19, DENND4C, PHF12, CREB3L4, RNF214, SSB, FKRP, STRADA, EFEMP2, POLE3, KLHDC2, LSR, ZZZ3, GPAA1, POLR3C, FDX2, TBCA, RPL18A, PPM1M, PDGFC, EXOSC10, ZBTB35, ACADVL, SIDT2, RPL6, CROCC, PSRC1, ACP2, PSME2, CPT1B, STUB1, OCEL1, USE1, PFKL, SFI1, FMNL1, TSTD1, GGH, HNRNPH1, FCGRT, CELSR3, DDX46, DCTN1, PLD2, CSNK1D, MAP4K2, RRP12, NOTUM, KPNA5, KRT18, CCDC88A, TRIP6, PRC1, ELF4, VPS52, STOML2, LIAS, TTC8, PRPF31, EZH2, TTC23, VPS13B, OGFOD2, PSMC5, SLC22A5, KRT17, RASSF5, TRIM41, NUDT8, PTGR2, SLC37A4, PNPT1, TNFRSF10B, RAD9A, UQCRQ, ADAM8, TRMT2B, VCP, CLTCL1, C21orf58, IDI1, RHOT2, IL11RA, RAD23A, RNPEPL1, RTF2, CASP2, CAPN1, GRHL1, ARPC3, FLII, PLEKHA1, PPOX, HNRNPC, FASTKD3, ARL2, SHKBP1, TMTC4, NCOR2, GNAS, RPL28, NUP85, RELB, RPL30, EML6, FBL, RELL2, CREBZF, XPO1, THOP1, ATG16L2, HCN3, NR3C1, SIPA1, BAX, MNMIP1, DDB2, ANKRD13D, HNRNPU, NPRL2, MCRIP2, SCNN1D, MSTO1, ATPAF2, HSP90B1, MYO15B, ZNF653, TMEM41B, LZTR1, TONSL, POLR2J3, PLK3, DHX57, SLC33A2, PHPT1, DDAH2, PAXX, RFX5, CCDC24, PDHB, WDR46, PHAF1, HLA-C, WDR45, NGDN, XBP1, LCORL, LLGL2, COPS5, NR2C1, ISCU, RPS26, RNF220, IQGAP3, STARD3, DMPK, PODXL, ZMYM2, VWCE, STK11, EEF1A1, PSMD8, NT5C3B, ACY1, INO80E, CTDNEP1, ANKS3, PSMA1, NKTR, RANBP1, CLIC3, APEH, PPP4C, REST, PRPF38B, REV1, GMPPA, HDAC1, ZFAND1, EFTUD2, RPAP1, EHMT2, RNH1, CDC16, BRAT1, CYP4F12, EXOSC2, GLYCTK, SBF1, VIM, LONP1, STX10, CFAP410, TAP1, TNS2, ANXA5, TRABD, NOP56, ARMC10, SMYD2, CHD2, RCHY1, NOP2, RWDD2B, MIIP, FTSJ1, MPPE1, MKNK2, B4GALNT3, RUVBL2, CLPTM1L, ELOB, GTF3C2, SSBP4, RPS21, FCHSD1, WDR73, NFKBID, TUBA4A, DRG2, GGT1, TERF2, KRTCAP2, NOL8, KDM3B, SHFL, ATOSB, NPHP4, EIF3B, RBM6, LTBR, HCFC1R1, BRPF1, FHIP2B, RASL10A, ABCC5, TCIRG1, REC8, PDPR, TEDC2, MAMDC4, SUOX, U2AF1, P4HA2, TNK1, HDAC3, PIAS3, CD46, ELAC2, PRAME, NDUFS7, GTF2IRD1, PCBP4, CTU2, LUC7L, GPATCH2L, ARHGEF1, RANGRF, PPP1R16A, ACTR1B, CLK4, SASS6, GDPD3, ABCG1, MUTYH, SOCS2, MAPKBP1, TECR, TOX4, FBXL6, RMP64, YIF1A, CUEDC1, NLK, MYO9B, COQ8A, ESYT1, CALM3, DOCK9, ASXL1, NEK8, ANKRD52, AMT, NPIPA1, IQCC, NACA, WHR1, NDUFS2, TMEM33, SRRM2, CSF1, FAHD2B, PACS2, CD151, ORC2, NOP53, ARHGAP33, EIF3D, ZNF333, NXF1, DGCR8, LGALS4, ENO2, MGAT4B, GPAT4, COQ6, MMS19, HNRNPM, INPPL1, CENPX, VAMP1, MYBBP1A, PRH1, VARS2, MAT2B, ARHGEF4, DDR1, IFT27, C2CD2L, RAVER1, OCIAD2, TMEM185A, OSGEPL1, EDC4, FBF1, POR, ARL6IP4, ALS2CL, EXOC3, LGALS1, PIGS, KDM3A, EPC1, CLN3, NFE2L1, KTN1, KLC2, ABCC3, RNF25, PCYT1A, CDCA7, FAM135A, CSF3R, RIOK1, TMED9, DMKN, LLGL1, LTBP4, TUBA1A, ARF1, ITGA10, IPO4, RPGR, MICAL2, RETREG2, UBE3A, COX7C, ITFG2, ABHD14B, NMRAL1, RASSF7, TAPBPL, NOL3, SETD5, NUCB1, GBA1, RPP30, P2RX6, REPS1, SULT1A2, SORBS3, EIF2A, DHX9, BPHL, DDX11, SLC27A1, DGCR2, RBM25, PIGO, CDC37, TXNDC12, CYB5R1, DDX24, SLC10A3, FASTK, USP34, EFHC1, TRIM45, A2M, ZDHHC4, CEACAM19, POP5, CSTPP1, ZNG1A, TRPM7, GADD45B, TACO1, ARF5, CD164, CDK4, GATD3, MPV17, ARHGDIA, SFT2D1, NRBP2, AGAP3, COPG1, OPLAH, TRIM33, LIMS2, STIL, ESRP2, ASL, PKP3, HMGXB3, MDGA1, IRF5, RNF181, TCEA2, ATG9A, WDR6, FGFR1, POLR3GL, PLA2G4B, LIG3, KIZ, FZR1, UCK1, PHLDB1, SGSM2, WDR24, DXO, NSUN5, NUDT17, TM4SF1, TTC14, SKIL, PSMD11, LY6G5C, PHGDH, RAPGEF3, MRPS22, U2AF1L4, ZMYND15, ARTN, GARRE1, PDCD2L, TSPAN31, RGP1, TRAPPC4, ASGR1, MBNL2, SLC6A9, DPP9, ZGPAT, SMARCD3, PHF19, STING1, NEMF, MLKL, MPHOSPH8, MEN1, PCSK7, SSR4, VPS11, GPS2, CTSF, TRIM16, CAPN2, TCOF1, PPP1R8, STARD5, CXXC1, RNF39, LTA4H, ROBO3, MAP2K2, EFCAB7, CLMN, PHC1, KRT8, PREB, DRAP1, PIP5KL1, EOLA1, FLAD1, PPFIA3, PABPC1, PLSCR3, RNF123, CARM1, IDH3G, MBD6, FBXO9, HELZ2, RNF207, E2F4, EMG1, RPL13, AP3D1, STX4, FXYD1, RANBP3, SAT2, STMN1, SEC14L1, SLC29A1, UBL5, USP21, MOSPD3, RABGGTB, HIRIP3, SLC25A39, HSPE1, KRT15, DDX17, BMI1, UNC119, C1QTNF12, DET1, DUS1L, NEIL1, NOMO1, BTN3A2, MPDZ, COL7A1, UNC93B1, ARFRP1, AMZ2, P2RX4, MRPS18A, CASP4, TYMP, SH3TC1, ATP6AP2, TOGARAM2, MAPK7, RPS6KB1, RELA, UQCRC1, GFUS, LIME1, MAD2L2, PIK3C2B, ACAD9, MCRS1, SPINT2, SNX15, MARF1, RPS27, RPS11, TAB3, EEF1D, COPS6, CPSF7, AP1G2, EMD, PTPN18, PPIE, OXA1L, GET4, RPL13A, CARS2, VMA12, DYNC1LI1, IFI44, MAGOHB, QKI, CTSA, SPAG5, GGNBP2, RGL2, RGL3, AMD1, NISCH, AMDHD2, MRPL52, PDZD7, TRIP10, FAM9B, SLC4A11, GIT1, MLX, GRINA, FAHD2A, TCF25, BBS1, NKAPD1, NCAPG2, DDX5, MRPL4, CBS, AKAP1, HLA-DOB, RPL38, MTHFR, PPP5C, CNKSR1, STX18, SLC52A2, TFAP4, RBM3, CARD19, BTBD3, SARM1, GMPR2, CPNE2, IZUMO4, ABCA7, SEC13, IL32, PIGH, ACAA1, TMEM91, SPATA20, PIGT, DGKZ, HSDL1, MAP3K7, CCDC88C, SPAG4, PTGES2, OTUB1, PAQR6, ADARB1, MOCS2, SLC25A3, LAMB2, CLK2, TSPAN1, DAP3, NUCLEOLIN, TSLIG3C, LEMD2, C14orf93, SBNO2, ACCS, CLK1, NEK9, FAM156A, DENND4B, FKBP2, NKIRAS2, C19orf47, INTS8, C8orf58, RGS2, ZSCAN2, NDUFB10, DHPS, FSAF1, CFAP70, EML3, PADI2, ELF3, NAPEPLD, SLC3A2, STRN4, NBEAL2, PLEKHG4, GTPBP3, SYNE3, PAK6, ABTB1, TPM1, PGAP1, CAPN10, RPS9, CCT8, PDXDC1, BBS2, ZYX, RPLP0, PRP4K, AAMP, UGP2, APBB3, CUL9, R3HCC1, ATXN7L2, MOGS, GLYR1, CLCN2, EEIG1, CARNS1, SPOCD1, CDCA3, PKD1, POLR1C, UNC50, ASIC3, MROH6, MAN2C1, MITD1, FRMD5, ABL2, ZCCHC8, F11R, SLC43A2, FAM3A, STAT6, SRSF7, GIGYF1, CIRBP, DAXX, MAU2, NOL11, CCDC136, ETV4, POLK, NPC1, MED16, SSX2IP, POLR2I, ATG4B, CIITA, MXD3, ARRDC2, POGZ, H2AZ1, PTCD3, MTX1, B4GALT3, ARID5A, DPP7, SMC4, KIAA1671, RMC1, RPL9, XAB2, CPLANE1, KANK1, PLEKHG3, TBC1D20, EIF4A1, SCAMP2, TP53, CDCA5, ELMO2, CHCHD7, TMEM107, MORF4L1, SGSM3, PSMC3IP, ANAPC5, SIGMAR1, MRPS7, SEPTIN7, BID, USP11, PARP1, ATP5MC1, DBNL, AKR1B1, NARS1, RPS20, APEX1, TMEM184A, PDE4DIP, P4HTM, BCL3, TGOLN2, PRMT2, DBF4B, ARHGAP32, TUBA1B, TMEM141, TAF1C, MZF1, KIAA1217, NUP54, IRAK1, ECH1, HLA-B, SNAP23, WDR55, INPP5J, RAB3IP, COX4I1, C1orf174, CENPT, RAD54L2, HLA-A, QRICH1, INVS, HAT1, CIAO1, BAZ2A, RPL18, MSLN, NIT2, CETN2, SEPTIN3, RSRP1, CHTOP, PPP1R35, HAX1, PNPLA7, RBM5, RBBP7, ADA, INTS11, DVL2, COP1, RPS4X, RNASEK, NPHP3, ZNF385A, DNAJB2, DRC4, ZFP69B, RIOK3, PMPCA, FTH1, ANXA4, TEP1, CYB5D1, DNASE1, SLC50A1, ATP13A1, MYO1G, SPEG, PLD3, CHD4, GRK2, YIF1B, PLK2, NIP7, CCHCR1, NAA40, ZFAND2B, SLC25A45, PFDN5, CCNB2, RRM2, ASPSCR1, ARAP3, CDC23, PTBP1, ST7L, ESPL1, NF1, CTC1, ACTR3, ZNF181, ATAD3B, DDX55, TEPSIN, TFPI, SLC4A2, CREB3, KLF16, RIN3, MOV10, UBXN6, ZNF655, SEPTIN5, HFE, DDX27, ALDH16A1, HARS1, LYPLA2, PI4KA, KATNB1, DPH1, PEAR1, DDIT3, TPRN, CACNB4, LPCAT4, RPS17, MAP4K1, TANC1, ISYNA1, ABCB6, MBD1, C1QTNF6, SLC26A6, GALK1, ZNF446, SH3BP2
